Paper: PMC7194135
Gene lists read by software from the paper's tables and supplementary files (Rummagene). Names were converted to human gene symbols, whatever the organism studied; row order is not kept.

Column: NIHMS1568259-supplement-1568259_SuppTables.xlsx-Supplementary_Table_1-Unnamed_2
Caption: cancers. We examined the expression correlations between SLC7A11 and genes involved in glucose metabolism (**Supplementary Table 1**)  Supplementary Table 1: Glucose metabolism related genes.Supplementary Table 2: Summary of various approaches on rescuing redox defects and cell death in SLC7A11-high cancer cells under glucose starvation.Supplementary Table 3: Oligos and shRNA sequences.Supplementary Table 4: Information on human research participants (age, gender, genotypic information, diagnosis and treatment categories) of PDXs in this study
Genes (18): SLC5A9, SLC2A8, SLC2A6, SLC37A4, SLC2A5, SLC2A9, SLC2A10, SLC5A2, SLC2A7, SLC2A2, SLC5A1, SLC45A1, SLC2A4, SLC2A1, SLC2A11, SLC2A3, SLC5A4, SLC2A14

Column: NIHMS1568259-supplement-1568259_SuppTables.xlsx-Supplementary_Table_1-Unnamed_3
Genes (7): PFKM, PFKP, PKM, GCK, HK1, HK2, PFKL

Column: NIHMS1568259-supplement-1568259_SuppTables.xlsx-Supplementary_Table_1-Unnamed_4
Genes (7): RPE, RPIA, TKT, TALDO1, PGD, G6PD, PGLS

Column: NIHMS1568259-supplement-1568259_SuppTables.xlsx-Supplementary_Table_1-Unnamed_5
Genes (17): IDH3B, SDHB, IDH2, SUCLA2, FH, IDH3A, SDHD, SDHA, SDHC, OGDH, MDH2, SUCLG2, IDH3G, ACO2, DLST, CS, SUCLG1

Column: NIHMS1568259-supplement-1568259_SuppTables.xlsx-Supplementary_Table_1-Unnamed_7
Genes (14): ALDOB, ALDOC, ENO3, PGAM1, PGK2, TPI1, ENO1, PGAM2, ALDOA, PGK1, GAPDHS, GAPDH, ENO2, GPI

Column: NIHMS1568259-supplement-1568259_SuppTables.xlsx-Supplementary_Table_1-Unnamed_8
Genes (21): PDK2, LDHAL6B, LDHB, PDHX, DLD, PDK3, MDH1, PDK1, PDP2, LDHC, PDHA1, MDH2, PC, PDP1, PDHB, LDHA, PDHA2, DLAT, GOT1, GOT2, PDK4
